Paper: PMC5303290
Source: Rummagene, which extracts columns of genes from supplementary tables. Genes are given as human symbols even where the study used another organism, and not in the table's order.

Column: 13048_2017_Article_304.nxml--Molecular_biomarkers; 13048_2017_304_MOESM1_ESM.docx-1-IHC_Scores_of_Molecular_Biomarkers; 13048_2017_304_MOESM1_ESM.docx-2-IHC_Scores_of_Molecular_Biomarkers; 13048_2017_304_MOESM1_ESM.docx-3-Molecular_biomarkers; 13048_2017_304_MOESM1_ESM.docx-4-Molecular_biomarkers
Caption: of these biomarkers with chemotherapeutic response as well as recurrence status (Chi-squared test, Table **5**)  Correlation of molecular biomarker expression and chemotherapeutic responseEGFRNegativePositiveHER2PTENAURKABRCA1BRCA2PD-L1
Genes (7): AURKA BRCA1 BRCA2 CD274 EGFR ERBB2 PTEN

Column: 13048_2017_304_MOESM1_ESM.docx-0-Name
Genes (6): AURKA BRCA1 BRCA2 CD274 EGFR PTEN
